Paper: PMC9617856
Source: Rummagene, which extracts columns of genes from supplementary tables. Genes are given as human symbols even where the study used another organism, and not in the table's order.

Column: 41467_2022_34012_MOESM6_ESM.xlsx-Sheet1-Transcription_Factor
Caption: data for important TFs were collected from the gene expression omnibus (GEO) (Supplementary Data **4**)  Supplementary Data 4
Genes (15): AR, CHD1, CREB1, ETV1, EZH2, FOXA1, GATA2, GRHL2, HOXB13, REPIN1, SUZ12, TCF7L2, TOP1, TRIM24, WDR5

Column: 41467_2022_34012_MOESM8_ESM.xlsx-SF5_C-Unnamed_3; 41467_2022_34012_MOESM8_ESM.xlsx-SF5_F-Unnamed_3
Genes (72): AKT1, AKT2, AKT3, APC, AR, ARID1A, ASXL1, ATM, ATR, BRAF, BRCA1, BRCA2, CCND1, CDK12, CDK4, CDK6, CDKN1B, CDKN2A, CHD1, CLU, CTNNB1, CUL1, ERCC1, ERCC2, ERCC3, ERCC4, ERCC5, ERG, FANCA, FANCC, FANCD2, FANCE, FANCF, FANCG, FBXW7, FOXA1, FOXP1, GNAS, HSD3B1, IDH1, IDH2, KDM6A, KMT2C, KMT2D, KRAS, MDM2, MDM4, MED12, MET, MLH1, MSH2, MSH6, MYC, NCOA2, NFE2L2, NKX3-1, PIK3CA, PIK3CB, PIK3R1, PTEN, RAD51B, RAD51C, RB1, RNF43, RUNX1, RYBP, SMARCA1, SPOP, TMPRSS2, TP53, ZBTB16, ZFHX3
